Paper: PMC10042141 (part 1 of 2)
Gene lists read by software from the paper's tables and supplementary files (Rummagene). Names were converted to human gene symbols, whatever the organism studied; row order is not kept.

Column: Table_8.XLSX-ROS_related_genes-id
Caption: process of M. tb infection may be caused by affecting these pathways (Figure 3; **Supplementary Table S8**)  Click here for additional data file
Genes (52): ADORA2A, BAAT, BIRC3, CAMK1G, CCL26, CCN2, CCR7, CD80, CLEC4E, CRLF2, CSF2, CSF3, CXCL1, CXCL11, CXCL13, CXCL2, CYP3A5, EDN1, EREG, F2RL1, FCGR3A, HCAR2, HCAR3, HSPA6, IDO1, IFNB1, IL10, IL23A, IL6, MAS1, NDUFA7, NECTIN4, NEU4, NFKBIZ, NR4A1, NR4A2, NR4A3, P2RX7, PAK5, PDE4B, PDXP, PLAT, PTGES, PTGS2, REL, RSAD2, SERPINB4, SLC16A10, STAT4, TAS1R3, TNFSF10, VIPR2

Column: Table_8.XLSX-ROS_related_genes-Name
Caption: process of M. tb infection may be caused by affecting these pathways (Figure 3; **Supplementary Table S8**)  Click here for additional data file
Genes (53): ADORA2A, BAAT, BIRC3, CAMK1G, CCL26, CCN2, CCR7, CD80, CLEC4E, CRLF2, CSF2, CSF3, CXCL1, CXCL11, CXCL13, CXCL2, CYP3A5, EDN1, EREG, F2RL1, FCGR3A, HCAR2, HCAR3, HSPA6, IDO1, IFNB1, IL10, IL23A, IL6, MAS1, NDUFA7, NECTIN4, NEU4, NFKBIZ, NR4A1, NR4A2, NR4A3, P2RX7, PAK5, PDE4B, PDXP, PLAT, PTGES, PTGS2, REL, RSAD2, SERPINB4, SLC16A10, SOD2, STAT4, TAS1R3, TNFSF10, VIPR2

Column: Table_8.XLSX-apotosis_related_genes-id
Caption: process of M. tb infection may be caused by affecting these pathways (Figure 3; **Supplementary Table S8**)  Click here for additional data file
Genes (46): ADORA2A, BIRC3, CAMK1G, CCL26, CCN2, CCR7, CD80, CLEC4E, CRLF2, CSF2, CSF3, CXCL1, CXCL11, CXCL13, CXCL2, EDN1, EREG, F2RL1, FCGR3A, HCAR2, HCAR3, HSPA6, IDO1, IFIT1, IFNB1, IL10, IL23A, IL6, IRGM, LMAN1L, MAS1, NDUFA7, NFKBIZ, NR4A1, NR4A2, P2RX7, PAK5, PDE4B, PLAT, PTGS2, REL, RSAD2, SLC16A10, STAT4, TNFSF10, VIPR2

Column: Table_8.XLSX-apotosis_related_genes-Name
Caption: process of M. tb infection may be caused by affecting these pathways (Figure 3; **Supplementary Table S8**)  Click here for additional data file
Genes (47): ADORA2A, BIRC3, CAMK1G, CCL26, CCN2, CCR7, CD80, CLEC4E, CRLF2, CSF2, CSF3, CXCL1, CXCL11, CXCL13, CXCL2, EDN1, EREG, F2RL1, FCGR3A, HCAR2, HCAR3, HSPA6, IDO1, IFIT1, IFNB1, IL10, IL23A, IL6, IRGM, LMAN1L, MAS1, NDUFA7, NFKBIZ, NR4A1, NR4A2, P2RX7, PAK5, PDE4B, PLAT, PTGS2, REL, RSAD2, SLC16A10, SOD2, STAT4, TNFSF10, VIPR2

Column: Table_8.XLSX-immune_related_genes-id; Table_8.XLSX-immune_related_genes-Name
Caption: process of M. tb infection may be caused by affecting these pathways (Figure 3; **Supplementary Table S8**)  Click here for additional data file
Genes (28): BIRC3, CCL26, CCR7, CD80, CLEC4E, CSF2, CSF3, CXCL1, CXCL11, CXCL13, CXCL2, FCGR3A, HSPA6, IFI30, IFIT1, IFNB1, IL10, IL23A, IL6, IRF4, P2RX7, PAK5, PTGS2, REL, RSAD2, SERPINB4, STAT4, TNFSF10

Column: Table_5.XLSX-lncRNA-miRNA-mRNA-mRNA-down; Table_5.XLSX-lncRNA-miRNA-mRNA-Unnamed_3; Table_5.XLSX-circRNA-miRNA-mRNA-mRNA-down; Table_5.XLSX-circRNA-miRNA-mRNA-Unnamed_3
Caption: could bind to miR-181b-3p. There were 4 DE-circRNAs targeting hsa-miR-135b-3p that regulated 5 DE-mRNAs (**Supplementary Table S5**)  Click here for additional data file
Genes (8): BSN, CHRM3, CX3CR1, GDF7, ITGA11, JUP, PDK4, TLR4

Column: Table_5.XLSX-lncRNA-miRNA-mRNA-mRNA-down_1; Table_5.XLSX-lncRNA-miRNA-mRNA-Unnamed_8; Table_5.XLSX-circRNA-miRNA-mRNA-mRNA-down_2; Table_5.XLSX-circRNA-miRNA-mRNA-Unnamed_13
Caption: could bind to miR-181b-3p. There were 4 DE-circRNAs targeting hsa-miR-135b-3p that regulated 5 DE-mRNAs (**Supplementary Table S5**)  Click here for additional data file
Genes (7): BNIPL, BSN, GALR1, LGI2, MTUS2, NALF2, TLR4

Column: Table_5.XLSX-lncRNA-miRNA-mRNA-mRNA-up; Table_5.XLSX-lncRNA-miRNA-mRNA-Unnamed_13; Table_5.XLSX-circRNA-miRNA-mRNA-mRNA-up; Table_5.XLSX-circRNA-miRNA-mRNA-Unnamed_18
Caption: could bind to miR-181b-3p. There were 4 DE-circRNAs targeting hsa-miR-135b-3p that regulated 5 DE-mRNAs (**Supplementary Table S5**)  Click here for additional data file
Genes (35): ACTN2, C1QTNF1, C8orf89, CMPK2, CPED1, CXCL8, CXCL9, EPGN, EREG, FGF13, FGF2, FMC1, GJB2, MARCKS, MAS1, MB21D2, MID1, MX2, NCOA7, NOTCH2NLC, OGFRL1, PPP1R16B, RAVER2, RSAD2, RTP4, SHISA3, SLC16A10, SLC7A2, SNN, SOCS3, ST18, TOGARAM2, TTYH2, ZBTB10, ZNF300

Column: Table_5.XLSX-circRNA-miRNA-mRNA-mRNA-down_1; Table_5.XLSX-circRNA-miRNA-mRNA-Unnamed_8
Caption: could bind to miR-181b-3p. There were 4 DE-circRNAs targeting hsa-miR-135b-3p that regulated 5 DE-mRNAs (**Supplementary Table S5**)  Click here for additional data file
Genes (6): BSN, GDF7, ITGA11, MPEG1, MTUS2, NALF2

Column: Table_3.XLSX-Control_vs_WT-ID
Caption: Control vs. WT group, Control vs. △1759c group, and WT vs. △1759c group, respectively (**Supplementary Table S3**)  Click here for additional data file
Genes (157): ADAM10, ANKRD12, ANKRD45, ARCN1, ARHGAP10, ASAP1, ASH1L, ASXL2, ATP2B1, ATP2B4, ATP8B4, ATXN10, BACH1, BAZ1B, BIRC6, BRD10, BTAF1, CANX, CAPG, CAPRIN1, CAPRIN2, CCDC66, CEP350, CFLAR, CHD7, CMAS, CNOT6, CNTLN, CSPP1, CTDSPL2, CUL3, DAB1, DAP3, DDX6, DENND4A, DENND4C, DGKD, DLG1, DOP1B, EHMT1, EIF4G3, EPS15, ERGIC1, FAM13B, FAM149B1, FAM193A, FANCM, FLI1, FMC1-LUC7L2, FNDC3B, FNIP2, FOXJ3, FRMD4A, GGA3, GNAQ, GOSR1, HCLS1, HMGCL, HNRNPU, HSDL2, HSPA4, IFI16, IPO9, KANSL1L, KDM3B, KDM8, KLHL5, KMT2C, LARS1, LCOR, LDLR, LETMD1, LPL, LUC7L2, LYN, LYST, MARCHF7, MED13L, MEIOB, MGST2, MTHFD2L, MYCBP2, MYO10, NAA25, NFATC3, NFX1, NFYC, NRDC, OMA1, PAN3, PDHX, PFKFB4, PHC3, PIAS1, PIKFYVE, PPARG, PPFIBP1, PPP1CB, PPP4R3A, PRIMPOL, PRPSAP2, PTPRJ, PTPRK, RAB3IP, RABGAP1L, RAPGEF6, RBM39, RGS12, RLF, RNF19A, RNF216, SAMHD1, SDCCAG8, SEC24B, SENP6, SH3GLB1, SH3KBP1, SIPA1L2, SLC2A13, SLC30A7, SLC60A2, SLC7A6, SMARCC1, SNX14, SNX19, SNX2, SP1, SPAG9, SPDYA, SPG11, TAF4B, TAOK1, TBC1D31, TCF20, TEP1, TLR1, TLR6, TMEM131L, TMEM248, TMF1, TNS3, TOGARAM1, TRIM36, TRIP12, UBE2Q2, UBR1, USO1, USP3, USP31, USP32, USP33, VPS72, ZC3H12C, ZMPSTE24, ZNF432, ZNF451, ZNF516

Column: Table_3.XLSX-Control_vs_WT-Name
Caption: Control vs. WT group, Control vs. △1759c group, and WT vs. △1759c group, respectively (**Supplementary Table S3**)  Click here for additional data file
Genes (158): ADAM10, ANKRD12, ANKRD45, ARCN1, ARHGAP10, ASAP1, ASH1L, ASXL2, ATP2B1, ATP2B4, ATP8B4, ATXN10, BACH1, BAZ1B, BIRC6, BRD10, BTAF1, CANX, CAPG, CAPRIN1, CAPRIN2, CCDC66, CEP350, CFLAR, CHD7, CMAS, CNOT6, CNTLN, CSPP1, CTDSPL2, CUL3, DAB1, DAP3, DDX6, DENND4A, DENND4C, DGKD, DLG1, DOP1B, EHMT1, EIF4G3, EPS15, ERGIC1, FAM13B, FAM149B1, FAM193A, FANCM, FLI1, FMC1-LUC7L2, FNDC3B, FNIP2, FOXJ3, FRMD4A, GGA3, GNAQ, GOSR1, HCLS1, HMGCL, HNRNPU, HSDL2, HSPA4, IFI16, IPO9, KANSL1L, KDM3B, KDM8, KLHL5, KMT2C, LARS1, LCOR, LDLR, LETMD1, LPL, LUC7L2, LYN, LYST, MARCHF7, MED13L, MEIOB, MGST2, MTHFD2L, MYCBP2, MYO10, NAA25, NFATC3, NFX1, NFYC, NRDC, OMA1, PAN3, PDHX, PFKFB4, PHC3, PIAS1, PIKFYVE, PPARG, PPFIBP1, PPP1CB, PPP4R3A, PRIMPOL, PRPSAP2, PTPRJ, PTPRK, RAB3IP, RABGAP1L, RAPGEF6, RBM39, RGS12, RLF, RNF19A, RNF216, SAMHD1, SDCCAG8, SEC24B, SENP6, SH3GLB1, SH3KBP1, SIPA1L2, SLC2A13, SLC30A7, SLC60A2, SLC7A6, SMARCC1, SNX14, SNX19, SNX2, SOD2, SP1, SPAG9, SPDYA, SPG11, TAF4B, TAOK1, TBC1D31, TCF20, TEP1, TLR1, TLR6, TMEM131L, TMEM248, TMF1, TNS3, TOGARAM1, TRIM36, TRIP12, UBE2Q2, UBR1, USO1, USP3, USP31, USP32, USP33, VPS72, ZC3H12C, ZMPSTE24, ZNF432, ZNF451, ZNF516

Column: Table_3.XLSX-Control_vs_1759c-ID; Table_3.XLSX-Control_vs_1759c-Name
Caption: Control vs. WT group, Control vs. △1759c group, and WT vs. △1759c group, respectively (**Supplementary Table S3**)  Click here for additional data file
Genes (166): ABCB4, ADAM10, ADAM32, ADAM9, AEBP2, AGO2, ANAPC7, ANKRD12, ANO6, AP1G1, APPL1, ARHGAP32, ASAP1, ASXL2, ATP8B4, ATXN10, BARD1, BAZ1B, BIRC6, BMERB1, CAMSAP1, CAPG, CAPRIN1, CCDC18, CFAP44, CLASP2, CLK1, CNOT10, CPNE1, CPSF3, CUL3, DAP3, DCAF6, DEK, DENND5B, DGKD, DNA2, DOP1B, DPYD, DTWD2, DYNC2I1, ECT2, EEF1B2, EFCAB14, EHMT1, EIF3E, EIF4G2, EMC2, EPHB4, EPS15, ERICH1, EXOC5, EYA3, FAM216A, FANCB, FBXL5, FER, FGGY, FLVCR1, FNDC3A, FNDC3B, FOXJ3, FOXK1, GALK2, GCNT1, GIN1, GLS, GOSR1, HABP4, HECTD1, HERC4, HP1BP3, IBTK, INO80, ITGB5, JARID2, KANSL1L, KHDC4, KHDRBS1, KIAA1191, KLHDC4, KMT2C, LACTB, LACTB2, LARP1B, LARS1, LPIN1, LPP, LRP6, MAN1A2, MAP3K5, MARCHF6, MEIOB, MELK, MFSD2A, MGA, MGAT1, MLLT10, MSRA, MYCBP2, MYO10, NF1, NFATC1, NFX1, NOP14, NPRL3, NSD2, PCM1, PCNX1, PDXK, PECAM1, PGD, PLAUR, POFUT3, POLQ, POLR3C, PPM1B, PPP3CC, PRKRIP1, PSMB1, PTPN12, RAB31, RAD23B, RAPGEF6, RB1, RBM12, RBM39, RNF169, SATB2, SBNO1, SCAP, SETDB2, SH3GLB1, SIK3, SIPA1L2, SKIL, SLC38A1, SLC60A2, SMAP2, SMARCA4, SNX14, SOS1, SPAG9, SRRM2, TBC1D31, TIMMDC1, TMF1, TMLHE, TMTC2, TNS3, TTC1, UBE2G1, UBE2J2, UBE3D, UBR2, USP13, USP32, USP33, USP34, WDFY4, WDPCP, XPNPEP3, XPO1, ZNF236, ZNF780B, ZNF91

Column: Table_3.XLSX-WT_vs_1759c-ID; Table_3.XLSX-WT_vs_1759c-Name
Caption: Control vs. WT group, Control vs. △1759c group, and WT vs. △1759c group, respectively (**Supplementary Table S3**)  Click here for additional data file
Genes (143): AFTPH, ARGLU1, ARHGAP10, ARHGAP5, ARHGEF12, ARMC8, ASPHD1, ASXL2, ATAD2B, ATP2B1, BDP1, BIRC6, BRIP1, BTAF1, CCDC66, CDC37, CEP350, CFDP1, CHD2, CNPY3, CNTLN, COPS3, CPNE1, CSPP1, CTSZ, CYP19A1, CYRIB, DDX6, DENND4C, DNA2, DYNC2H1, EBF1, EFCAB13, EIF4G2, EMSY, EPB41L2, EPRS1, EXOC5, FAM216A, FBXL5, FBXO11, FGFR1OP2, FIG4, FNBP4, FNDC3A, FNIP1, FRMD4A, GDAP2, GFPT1, GMPS, GNL3, HCLS1, HSPA4, IDE, INO80, JARID2, JMJD1C, KDM1A, KHDC4, KLHL5, LACTB, LARP4B, LDLR, LONP2, LSM14A, MAN1A2, MAP3K5, MARCHF7, MBNL1, MED13, MGST2, MICAL2, MTR, MYCBP2, MYO1C, MYO1E, MYO5A, NCOA6, NIPBL, NSD1, PABPC1L, PARN, PATL1, PCSK6, PDCD6IP, PFKFB4, PHC3, PHLPP1, PIAS1, PILRB, PJA2, POC5, POLI, POLR3C, PRDM2, PSD3, PSMB1, PSPC1, PTPN12, PTPRA, RABEP1, RABGAP1L, RAD23B, RBM12, RC3H2, RCL1, REV3L, REXO4, RNF19A, RYK, SATB2, SENP2, SFMBT2, SLC30A7, SLC7A6, SLF2, SNX6, SPAG9, SRBD1, STK17B, STK3, STK38, TAF4B, TCF20, TIPARP, TMEM181, TMTC1, UBE3C, UBQLN1, UBR5, UGGT2, USP13, VAPA, VPS13B, VWA8, WDR26, WSB1, XPO1, ZC3HAV1, ZMPSTE24, ZNF451, ZNF544, ZNF800

Column: Table_2.XLSX-Control_vs_WT-ID
Caption: Control vs. △1759c group, and 63 were DE-lncRNAs in the WT vs. △1759c group (**Supplementary Table S2**)  Click here for additional data file
Genes (269): A1BG, A2M, ABRACL, ACTR10, ACTR3, ADAMDEC1, AGBL1, AHI1, AKAIN1, ANKRD1, ANKRD34A, ANKRD36B, ANKRD54, ANXA2R, ARB2A, ARCN1, ARF6, ARHGAP15, ARL4D, ARRDC3, ARTN, ASPRV1, ATL2, ATOH8, ATP13A3, AZIN1, BCL2L11, BLID, BMP4, BPI, BTBD8, BTG1, C1RL, C1orf174, CA1, CA4, CA8, CAMK1G, CAPRIN2, CAST, CCDC146, CCDC178, CCDC192, CCDC85A, CDCP1, CDH26, CLASRP, CLK3, CNDP1, COG3, COL4A4, COPS8, COX10, CPLANE1, CRCP, CRHR2, CTNNA3, CTSB, CXCL14, CYB5R4, CYREN, CYSTM1, DAD1, DARS1, DCTD, DIRAS2, DLGAP1, DLL1, DOCK9, DPH5, DPYSL2, DRP2, DUSP2, EBF1, ECHS1, EFR3B, EIF1AY, EIF4A1, ELFN1, EMSY, EPM2A, ERCC4, ERCC6L2, ERGIC1, ERGIC2, ETNK1, ETNK2, EZR, FAM25A, FAM86B2, FANCL, FBXO7, FDX1, FHAD1, FITM2, FKBP7, FSIP2, FTH1, GDNF, GOT1, GPC5, GPR153, GPR21, GSK3B, H6PD, HEXIM2, HFE, HHIPL2, HIVEP2, HMBS, HNRNPA1L2, HOXA10, HSFY2, IL1RN, IL7, IRF2, IRX5, ITGB2, KAT8, KDM5A, KIZ, KLHL12, KMT2E, KTN1, LBP, LCMT1, LCP2, LEKR1, LIN7C, LMOD3, LONRF1, LONRF3, LPAR6, LRRC36, LTBP1, LYRM4, MAF, MAGEA9B, MAGI2, MEFV, MFSD2A, MGLL, MKLN1, MMP11, MNX1, MRPL23, MSRB3, MTCL1, MTFR2, MTMR4, MYC, NAB1, NBPF11, NDFIP2, NDST3, NDUFA10, NEDD1, NIFK, NOC2L, NPM1, NRP1, NTMT1, NXPH2, OGFRL1, OR4F3, OR4F5, OSBP2, OSBPL8, OTOR, OVGP1, P3H2, PACRG, PARD6G, PAX5, PCBP3, PCDHB7, PCED1B, PDCD1, PELI1, PENK, PIGQ, PKN2, PLB1, PMFBP1, POLG2, POT1, POTEH, PPFIA1, PRDM11, PRR16, PTPN12, PTPRN2, PUM3, PUS10, PVR, QSER1, RAB11FIP2, RAB12, RAP1A, RASA4B, RFX8, RPS4Y1, RTP4, SARAF, SATB1, SEPTIN7, SESN1, SF3B1, SFTPD, SH2D6, SIX5, SLC25A32, SLC30A4, SLC35B3, SLC38A4, SLC39A11, SLC75A1, SLU7, SMAP2, SNAPC1, SNURF, SOCS5, SOX17, SOX5, SPIN4, SRGAP2C, SRSF12, STAP1, STARD5, STX3, SYNJ1, TAB2, TBC1D5, TCF20, TEDC1, TET3, TEX19, THAP12, THBS2, TMCC1, TMEM135, TMEM176A, TMEM260, TNFRSF19, TNNT1, TRIM26, TRPA1, TSPAN11, ULK3, VAV3, VEZF1, VSIG2, WAC, WASHC2A, ZCCHC13, ZEB2, ZFAND5, ZFHX3, ZFPM2, ZNF169, ZNF254, ZNF287, ZNF572, ZNF596, ZNF706, ZNF804A, ZNF850, ZNG1F, ZSCAN5A

Column: Table_2.XLSX-Control_vs_WT-Name
Caption: Control vs. △1759c group, and 63 were DE-lncRNAs in the WT vs. △1759c group (**Supplementary Table S2**)  Click here for additional data file
Genes (271): A1BG, A2M, ABRACL, ACTR10, ACTR3, ADAMDEC1, AGBL1, AHI1, AKAIN1, ANKRD1, ANKRD34A, ANKRD36B, ANKRD54, ANXA2R, ARB2A, ARCN1, ARF6, ARHGAP15, ARL4D, ARRDC3, ARTN, ASPRV1, ATL2, ATOH8, ATP13A3, AZIN1, BCL2L11, BLID, BMP4, BPI, BTBD8, BTG1, BUB1B-PAK6, C1RL, C1orf174, CA1, CA4, CA8, CAMK1G, CAPRIN2, CAST, CCDC146, CCDC178, CCDC192, CCDC85A, CDCP1, CDH26, CLASRP, CLK3, CNDP1, COG3, COL4A4, COPS8, COX10, CPLANE1, CRCP, CRHR2, CTNNA3, CTSB, CXCL14, CYB5R4, CYREN, CYSTM1, DAD1, DARS1, DCTD, DIRAS2, DLGAP1, DLL1, DOCK9, DPH5, DPYSL2, DRP2, DUSP2, EBF1, ECHS1, EFR3B, EIF1AY, EIF4A1, ELFN1, EMSY, EPM2A, ERCC4, ERCC6L2, ERGIC1, ERGIC2, ETNK1, ETNK2, EZR, FAM25A, FAM86B2, FANCL, FBXO7, FDX1, FHAD1, FITM2, FKBP7, FSIP2, FTH1, GDNF, GOT1, GPC5, GPR153, GPR21, GSK3B, H6PD, HEXIM2, HFE, HHIPL2, HIVEP2, HMBS, HNRNPA1L2, HOXA10, HSFY2, IL1RN, IL7, IRF2, IRX5, ITGB2, KAT8, KDM5A, KIZ, KLHL12, KMT2E, KTN1, LBP, LCMT1, LCP2, LEKR1, LIN7C, LMOD3, LONRF1, LONRF3, LPAR6, LRRC36, LTBP1, LYRM4, MAF, MAGEA9B, MAGI2, MEFV, MFSD2A, MGLL, MKLN1, MMP11, MNX1, MRPL23, MSRB3, MTCL1, MTFR2, MTMR4, MYC, NAB1, NBPF11, NDFIP2, NDST3, NDUFA10, NEDD1, NIFK, NOC2L, NPM1, NRP1, NTMT1, NXPH2, OGFRL1, OR4F3, OR4F5, OSBP2, OSBPL8, OTOR, OVGP1, P3H2, PACRG, PARD6G, PAX5, PCBP3, PCDHB7, PCED1B, PDCD1, PELI1, PENK, PIGQ, PKN2, PLB1, PMFBP1, POLG2, POT1, POTEH, PPFIA1, PRDM11, PRR16, PTPN12, PTPRN2, PUM3, PUS10, PVR, QSER1, RAB11FIP2, RAB12, RAP1A, RASA4B, RFX8, RPS4Y1, RTP4, SARAF, SATB1, SEPTIN7, SESN1, SF3B1, SFTPD, SH2D6, SIX5, SLC25A32, SLC30A4, SLC35B3, SLC38A4, SLC39A11, SLC75A1, SLU7, SMAP2, SNAPC1, SNURF, SOCS5, SOD2, SOX17, SOX5, SPIN4, SRGAP2C, SRSF12, STAP1, STARD5, STX3, SYNJ1, TAB2, TBC1D5, TCF20, TEDC1, TET3, TEX19, THAP12, THBS2, TMCC1, TMEM135, TMEM176A, TMEM260, TNFRSF19, TNNT1, TRIM26, TRPA1, TSPAN11, ULK3, VAV3, VEZF1, VSIG2, WAC, WASHC2A, ZCCHC13, ZEB2, ZFAND5, ZFHX3, ZFPM2, ZNF169, ZNF254, ZNF287, ZNF572, ZNF596, ZNF706, ZNF804A, ZNF850, ZNG1F, ZSCAN5A

Column: Table_2.XLSX-Control_vs_1759c-ID
Caption: Control vs. △1759c group, and 63 were DE-lncRNAs in the WT vs. △1759c group (**Supplementary Table S2**)  Click here for additional data file
Genes (243): A1BG, ABHD2, ACTR10, ACTR3, ADGRG2, ADTRP, AHI1, AKAIN1, ALDH1L1, ANKRD34A, ANKRD36B, ANKRD36C, ANKRD54, ANXA2R, ARB2A, ARF6, ARL4D, ARRDC3, ASPRV1, ATL2, ATP13A1, ATP5MF-PTCD1, BCL2L10, BCL2L13, BHLHE23, BLID, BMP2K, BPI, BTG1, C1RL, CAPN7, CAPRIN2, CAST, CBR3, CCDC192, CCDC7, CD93, CDCP1, CDH26, CHD1L, CHLSN, CLASRP, CLK3, CLN8, CMYA5, CNDP1, CNIH3, COG3, COL4A1, COL4A4, COPS8, CORO7-PAM16, CPLANE1, CTDSP2, CTIF, CTNNA3, CTRB1, CXCL12, CXCL14, CYREN, CYSTM1, DARS1, DIRAS2, DLGAP1, DLL1, DNAH17, EBF1, EIF4G2, ELFN1, ENPP7, ENTPD1, EPM2A, ERCC4, ERGIC2, FAM222B, FAM25A, FAM89B, FDX1, FHAD1, FITM1, FITM2, FKBP7, FTH1, GABRG3, GALNTL6, GPR21, GPR65, GUK1, HDAC2, HMBS, HOXA10, ID4, INO80C, INPP5A, IRF1, IRF2, IRX5, ITGB2, ITPR1, JAG2, JAM2, JUN, KCNE3, KCP, KDM5A, KIF2C, KLC1, KLF14, LBP, LCP1, LEKR1, LMOD3, LOC728743, LRRC74A, LTBP1, MAF, MAGEA9B, MAGI2, MAPK8IP2, MBP, MFRP, MFSD2A, MIER2, MMP11, MNMIP1, MNX1, MSRB3, MTHFS, MTREX, MTRFR, MTSS1, MYC, MYOM1, NAA16, NDST3, NEDD1, NIFK, NKAIN2, NPIPB15, NTMT1, NUTM2A, OCM2, OR4F5, OXR1, PACRG, PAQR5, PARD6G, PARL, PDE8B, PEDS1-UBE2V1, PHF14, PIK3C3, PMFBP1, PML, PPDPFL, PRR16, PRRX2, PRSS37, PTPA, PTPN12, PTPRG, QSER1, RAB11FIP2, RAB12, RAB27A, RALY, RASAL2, RCOR3, RFX8, RHBDL2, RMDN3, RNF32, RNPC3, RTTN, RYBP, SATB1, SATB2, SEC31B, SELENOI, SEPTIN7, SESN1, SETD5, SFTPD, SIGLEC10, SIX2, SLC13A2, SLC25A24, SLC30A4, SLC39A11, SLC45A4, SLTM, SMC5, SMG7, SNURF, SOCS5, SOX5, SPDYE3, SPRED2, SPRY2, STARD5, STBD1, STX5, SYNCRIP, SYT5, SYT9, TBC1D5, TCP1, TENT5A, THADA, TMEM135, TMEM176A, TMEM178A, TMEM18, TMEM255B, TOMM7, TPP1, TPST2, TRHDE, TRIM26, TRNAU1AP, TRPA1, TSPAN11, TTC7B, UBE2R2, VAV3, VSIG2, WAC, WDFY3, ZC3H15, ZCCHC13, ZFP62, ZFPM2, ZMYND8, ZNF254, ZNF287, ZNF322, ZNF436, ZNF516, ZNF572, ZNF596, ZNF841, ZNF862, ZNG1F
